Paper: PMC8819137
Source: Rummagene, which extracts columns of genes from supplementary tables. Genes are given as human symbols even where the study used another organism, and not in the table's order.

Column: Table_1.xls-supplement_1-Mes
Caption: analysis was performed with the centered correlation coefficient as the measure of similarity ( **Supplementary Table S1**)  Click here for additional data file
Genes (27): PTX3 SNAI2 TAGLN MMP2 FAP PTGIS DDR2 FN1 TNC VSIG4 LOX F13A1 ASPN COL15A1 COL5A2 CD163 SRPX SPOCK1 DPT DPYSL3 PLN MFAP4 FBN1 COL14A1 ISLR CYP1B1 SFRP4

Column: Table_1.xls-supplement_1-Epi
Caption: analysis was performed with the centered correlation coefficient as the measure of similarity ( **Supplementary Table S1**)  Click here for additional data file
Genes (33): TOX3 PRR15L TACSTD2 OCLN S100A14 TMPRSS2 CLDN4 ST14 FXYD3 FA2H IRF6 PRSS8 CDC50B RAB25 SLC44A4 TSPAN1 MUC1 EPCAM CLDN7 GPRC5A AP1M2 ELF3 KRT7 CDH1 EPS8L1 CDS1 AKR1B10 PSCA AZGP1 PLLP BSPRY SCNN1A CLDN3

Column: Table_1.xls-supplement_1-Unnamed_4
Caption: analysis was performed with the centered correlation coefficient as the measure of similarity ( **Supplementary Table S1**)  Click here for additional data file
Genes (60): CD163 PTX3 PLLP LOX CDC50B IRF6 SCNN1A CDH1 FA2H EPS8L1 PRSS8 ST14 CLDN7 DDR2 SNAI2 GPRC5A PTGIS FXYD3 BSPRY AKR1B10 AZGP1 TOX3 COL15A1 EPCAM OCLN PSCA TNC SFRP4 RAB25 PLN SLC44A4 MFAP4 ISLR CDS1 SRPX CYP1B1 COL14A1 FBN1 MMP2 COL5A2 ASPN S100A14 SPOCK1 PRR15L DPYSL3 TAGLN ELF3 DPT CLDN4 F13A1 VSIG4 TACSTD2 CLDN3 FN1 TSPAN1 AP1M2 MUC1 KRT7 FAP TMPRSS2

Column: Table_1.xls-supplement_2-Symbol
Caption: analysis was performed with the centered correlation coefficient as the measure of similarity ( **Supplementary Table S1**)  Click here for additional data file
Genes (337): SKA1 LAIR2 CD68 TNFAIP6 CXCR2 CCL22 EBI3 ST6GALNAC4 CCL14 CFP ABCB9 PALMD TTC38 CYP27A1 TREML2 DHRS11 CD22 SIGLEC1 CHST7 H2AC8 CCL18 ANGPT4 PPFIBP1 IL7 LST1 HAL IL3 PDCD1 CD7 MMRN2 SAMSN1 ARHGAP22 LILRA4 CEMP1 KIR2DS4 PGF P2RY2 EPHA1 CLEC4A PLXNA2 CLEC14A IL17A HTR2B CD1D CDC25A BRAF IRAG2 ARVCF LEF1 IL4R EPB41 RCAN3 ZNF286A KIR2DL4 ZNF135 NTRK1 CD1C KCNG2 MAST1 ZNF263 IL12B PAX7 SHE HRH1 CCL23 TEC MMRN1 MS4A6A MGAM IL5 SKAP1 GZMA DENND5B TRIB2 REPS2 DEFA4 WNT5B DSC1 CXCL3 MAP4K2 KIRREL1 MROH7 PGGHG UBASH3A DIPK2B ZNF442 CCL17 C1orf54 CCR10 WNT7A SIT1 NOD2 RNASE6 ZNF324 RIPOR2 TREM1 ADAM28 ESM1 TEP1 CD8B NIPSNAP3B RGS1 CCL20 FCGR3B ZAP70 GPR183 GAL3ST4 HSPA6 RRP12 CDHR1 NPIPB15 ST8SIA1 KDR CCR2 MARCO MNDA BTNL8 MMP25 C3AR1 HOXA1 CD5 CXCR5 BMP6 TREM2 FBXL8 EMCN SEC31B PDCD1LG2 FPR2 SMPD3 NCR3 TNFSF14 SP140 RNASE2 ETS1 HHIP CXCL11 VEPH1 NFE2 CD1B DAPK2 ORC1 MZB1 ARRB1 RPL10L NAALADL1 BIRC3 ACHE TRAF4 CEACAM3 FAM124B CD70 DEPDC5 TRPM6 C5AR1 MACF1 ABCB4 HIC1 CYP27B1 P2RY14 TEK CD8A BHLHE41 GZMK GALR1 CD1A ESAM CCL19 APOL3 MAP4K1 SLAMF1 CRYBB1 FRMD4A RYR1 IL12RB2 FLT3LG DCSTAMP TGM5 SSX1 CXCR1 CXCL5 RRP9 TYR ALOX15 ZNF165 IFNG KLHL22 CDH12 PKD2L2 BACH2 TSHR ANKRD55 FRMD8 PDK1 IL21 CXCL13 PGLYRP1 CCL8 VWF TCL1A CCND2 P2RY13 SLC12A1 PLA1A CR2 MMP9 NPL AZU1 COL8A2 GADD45B CD86 BMX BEND5 APLN UPK3A PPBP BLK CXCL10 NOX3 NR4A3 EDN1 CLC PLA2G7 SHANK3 CD72 TNFRSF17 NME8 FAM174B CCL1 IL26 P2RY10 GPR65 S1PR5 MAN1A1 APOL6 MXD1 CDK6 SLC7A10 RENBP TLR7 KLRC3 HECW2 PMCH ADAMDEC1 ASGR2 ICA1 MAP3K13 IL5RA ADGRE3 PLCH2 BCL7A KLRF1 MANEA GFI1 UGT2B17 GPR18 FCN1 ADGRG3 ASGR1 EPN2 PTPRB GIPR TNIP3 TIE1 HESX1 MEP1A ADGRE1 TNFRSF10C SLC2A6 TOP6BL CDH5 ADGRL4 KIR3DL2 FFAR2 CHI3L2 MAK MEFV CCR3 ADRB2 CTLA4 IL9 PDE6C IL4 BCL2A1 FZD3 MMP12 ADAMTS3 ETV3 CRISP3 HHEX SPAG4 CTSW CHI3L1 AQP9 FOXP3 CREB5 BCL6B CD4 AMPD1 EAF2 VNN2 CAVIN2 ZBTB10 CLIC2 BARX2 PASK GPC4 SCN9A PEAR1 ROBO4 EFNA5 SMPDL3B NPAS1 CD1E REN OSM MS4A2 CD40 STEAP4 DACH1 SOCS1 INKA2 ICOS CXCL9 FPR1 CRTAM ACVRL1 KIR2DL1 IL1B ZNF222 RASGRP3 MYCT1 CSF3R NTN3 CDA CSF1 CD33
